Paper: PMC12029441
Gene lists read by software from the paper's tables and supplementary files (Rummagene). Names were converted to human gene symbols, whatever the organism studied; row order is not kept.

Column: molecules-30-01668.nxml-Table_2-Target_ID
Genes (41): ABL1, ACE, AKT1, APP, AR, CCND1, CDK2, CDK4, EGFR, EP300, ESR1, GSK3B, HMOX1, HSP90AA1, JAK1, JAK2, LCK, LYN, MAP2K1, MAPK14, MAPK3, MDM2, MMP9, MTOR, NR3C1, PARP1, PGR, PIK3CA, PLCG1, PPARA, PPARG, PRKCA, PRKCB, PTGS2, PTPN11, RAF1, RELA, SRC, STAT3, TLR4, TNF
